Gene lists read by software from the paper's tables and supplementary files (Rummagene). Names were converted to human gene symbols, whatever the organism studied; row order is not kept.

Genes (12): ST18, SOX10, MOBP, ERMN, NCAM1, ELOVL1, GLTP, UGT8, ASPA, NPC1, FA2H, CERS2
Column: biology-07-00016.nxml--GENE
Caption: **Table 2**  Transcripts associated with myelin or sphingolipidGLTPNPC1CERS2ST18NCAM1ASPAELOVL1ERMNMOBPFA2HUGT8SOX10

Paper: PMC5872042
